Paper: PMC12316873
Gene lists read by software from the paper's tables and supplementary files (Rummagene). Names were converted to human gene symbols, whatever the organism studied; row order is not kept.

Column: 41598_2025_13883_MOESM1_ESM.pdf-0-Cytokine
Genes (5): IL10 TNF IL6 IL2 CXCL10

Column: 41598_2025_13883_MOESM1_ESM.pdf-1-Unnamed_0
Genes (5): CXCL10 IL10 IL6 IRF6 IL2
